Gene lists read by software from the paper's tables and supplementary files (Rummagene). Names were converted to human gene symbols, whatever the organism studied; row order is not kept.

Genes (68): HNRNPK, CD63, CNP, GDI1, RSL24D1, ADSS2, CTNND2, KLHL9, HSP90AB1, PCDH9, MRPS35, ISLR2, GRIN1, ATP1A2, INSIG1, MYL12B, CACNG5, WIPI1, TMEM254, CALCA, EPB41L2, IVNS1ABP, ATP6AP2, MOG, SGK3, FUT1, PDHB, TNFRSF25, MAT2A, SCD, PTPN11, AP2A2, TMED4, ARC, DNAJC7, CA2, DUSP1, SH3GL2, GABBR1, SRSF5, HNRNPH1, PPP1R1B, SUMO3, JUNB, SHF, ARMC8, LASP1, SCAND1, GET4, RP9, VSTM2A, HSPA8, PDLIM2, HPCAL1, MOBP, OGT, TMEM14C, TF, TMEFF2, BEX2, SNCG, EGR2, PRPF19, AHSA1, BCL6, ATP6V0A1, TOX3, CDHR1
Column: Table_4.xlsx-R2D2_black-Unnamed_1
Caption: Click here for additional data file

Genes (77): MAPK14, B3GAT1, KALRN, CYGB, PIP4K2B, HNRNPL, BMP1, MTCH1, GDF10, SSBP3, MT3, CADM1, RAPGEFL1, PITPNM2, AGAP2, BCL2L1, NELL2, MPP2, CALR, NPAS4, STK40, NCDN, LONRF2, PPP5C, FUT1, IP6K2, NTRK3, NEU2, CXCL14, GFAP, HIC2, SBF1, PHYHIP, ZBTB7A, RAMAC, GAL3ST1, AGT, SELENOW, STARD4, C1orf198, VMP1, COL6A1, CIT, PRKCE, TRIOBP, CSNK2A2, CACNG5, CSRNP1, TTYH2, SLC35F4, HOXA5, STARD8, FOSB, SLC17A7, PDE2A, VGF, ATP2A3, MAPRE3, NNAT, HOXB5, KLC2, FOS, AUTS2, ELFN2, ITGB4, PRR18, SOX5, CCDC9, SHF, PALM, CELSR2, AGPAT3, NGEF, MRPL2, SCAF1, RNF112, CBLN1
Column: Table_4.xlsx-R2D2_brown-Unnamed_1
Caption: Click here for additional data file

Genes (132): ERGIC3, SLC39A10, CHPF, EN2, DHX9, ABCE1, MED10, STAM, TTYH1, STK25, DPCD, DCTN3, MZT1, SRRM2, BMX, AP1S1, TOP2B, CNKSR2, ID4, BANF1, B2M, TBC1D7, POLR2J, GET3, ANP32A, BHLHE22, CORO1A, SSR2, PRKCZ, ENPP6, PSMB7, POLR2E, TFAP2B, OLFM3, RPL34, GLRX2, CRLS1, NDFIP2, PRR7, APOD, RPL27, MGP, HMOX2, MEF2C, RPS16, ATP6V1G2, MRPL39, TOMM7, IDH3G, FUT1, UBA1, DDX50, PAM16, PMM1, NOP10, ALCAM, MSRB2, FJX1, EIF3I, OST4, USP1, ARPC3, PTEN, RPS5, GSTP1, RARRES2, MRPL22, SCP2, WHR1, PTK2B, ETFB, CRYAB, COPG1, KCNQ2, ATP6V1G1, SEL1L, DNAJB4, FSCN1, STX8, PFDN2, COPS6, LRRTM1, TSPAN2, SERPINI1, TRA2A, PHF20L1, GNB5, ANXA6, UBAC1, CLIC4, IPO4, MYL6, PPP2R1A, TMEM106B, PSENEN, ATP2B2, LIN7B, POLR2F, NDUFA7, MYG1, NABP2, PTGDS, NDUFA5, CHST2, MYL12B, PTPRR, SRXN1, NUDC, SNRPD3, POLR1F, GABARAPL1, EIF5A, RPL18, ELAVL4, GRIA3, SGK1, GKAP1, PPP1R11, S100A1, COX6B1, VPS25, BRSK2, NAP1L3, UBL5, SH3BGRL3, GOPC, LYPLA1, TMED4, DEK, SASH1, ATP5PO, STAB2
Column: Table_4.xlsx-R2D2_green-Unnamed_1
Caption: Click here for additional data file

Genes (180): SLC25A4, IFT57, DYNC1H1, TSPYL4, EFNB2, KLC1, NUDT3, GJB2, PPP3CA, GATM, CYCS, BEX1, IGFBP4, TAF9, UGT8, SLC3A2, SPARCL1, RUVBL1, TPPP3, IL16, TAC1, SLC12A5, USP14, SLC10A4, NEUROD1, CHGA, ATP2C1, PAM, PHF12, CIART, NTRK2, JMJD1C, PHACTR1, HCRT, NAE1, BHLHE40, TMSB10, VPS26C, NOL4, SPPL2B, ZCCHC3, CACYBP, CPLX2, PCSK2, SPARC, GPR17, ID2, IMPA1, ALAS2, FAIM, SELENOP, SRGN, SPR, MXI1, ST8SIA4, CCNG2, SLC22A17, NOCT, ST18, NDUFB4, KTN1, COX7B, HPCA, TSPYL1, HSPA5, TM9SF3, IDI1, HSD3B2, ATP5F1E, GABARAPL2, COL18A1, ATP9A, RPL22L1, PFN1, SURF1, KAT5, SPON1, JAK1, JPH4, RALGAPA1, RNF220, MAL, ZFAND6, ROMO1, SPTBN1, EIF4G2, NDUFS2, ACER2, ATP5MK, SUGT1, YBX3, PTPRA, FGF12, CLK4, FABP7, HIGD1A, DDX3Y, NONO, IVNS1ABP, CFAP20, NECAB1, SH3GLB1, BTG1, KDM6B, MRPS15, SLC30A4, BTF3, MAP2K1, SLC71A2, LAPTM4A, ZCCHC12, HNRNPA2B1, PAFAH1B1, COMMD10, NSMF, FZD1, RUVBL2, DLD, GPM6B, TPD52, FUT1, JAM3, CCT5, PSMD6, MOBP, VHL, FGFR3, MBP, NLGN1, TSPAN3, MAP2, UBE2N, PFN2, HID1, PITPNM1, CLTA, TRIP12, SSB, PAICS, LAPTM4B, DUSP6, SUMO3, RAD21, SYNGR1, NUDCD2, TSPAN13, PMCH, PGRMC1, CHMP5, KLF2, FA2H, ADAM15, SLC23A2, LRRC4C, TRIM37, GLUL, FIG4, PLA2G7, UBTD2, ATL2, SGIP1, ULK1, MFN1, MAT2B, KCTD3, TM9SF2, CDC42SE2, SOX2, DGCR6, NPTX1, WFS1, DYNC1I1, SF1, NUP88, PER2, DBP, PCBP3, ARCN1, EID1, CCNI
Column: Table_4.xlsx-R2D2_greenyellow-Unnamed_1
Caption: Click here for additional data file

Genes (56): ITPKA, FCGR2A, BMP1, CD63, SDHC, KCNAB3, PBRM1, CORT, CABP7, VANGL2, DLX1, TADA1, SPP1, SLC35H1, LBH, MAPK6, UCK2, ECEL1, SFT2D2, COPA, B4GALT3, NCS1, ATF5, DRD2, ACHE, PIK3R3, KCNG4, CHAC1, SLC7A3, BEX4, PEX19, MAP1LC3A, PEA15, ASNS, KCNJ9, ACKR1, CHRNA4, GPX3, FUT1, SLITRK4, DDIT4L, CACNG2, FCER1G, BOK, AVP, ADAMTS4, ATF4, ITIH3, FAIM2, NFIC, PBX1, COPG1, MGST3, SCARA3, BEX2, TRH
Column: Table_4.xlsx-R2D2_pink-Unnamed_1
Caption: Click here for additional data file

Genes (131): PPTC7, LYSMD2, TMEM47, ERLEC1, NTS, LRRC8A, FXYD5, VPS4B, TNRC6A, CHRD, C1QL3, RTN4RL1, CUX2, GLRB, HSP90AA1, MED12, GTF3C1, TPM1, SFXN1, SGIP1, FUS, ZMYND8, NEDD9, MMADHC, TCF7L2, RBP1, ARL6IP5, ACTB, XPR1, NPTX2, WNK2, TSPAN12, GPR85, GLRA2, RPL13A, PCP2, CCND2, SNRPD1, SYNDIG1L, NOL6, CD200, SMARCD2, RPS6, MSL1, DRG1, SYNGR3, NRGN, PCGF1, IFI27, EPHX4, RPGR, TPD52L1, GAP43, VBP1, KLC2, SLC47A1, SCOC, OXT, TMCO1, SAMTOR, NCSTN, HES5, KCND2, MAP1LC3A, KCNK3, H1-10, COA3, YWHAZ, EIF4EBP2, SLC6A11, RPL30, FAM13A, MEGF9, DGKK, PTP4A2, TM9SF4, MRPL42, SNRPD2, OSBPL8, WSCD1, USE1, NR1D2, GNS, MKKS, MTCH2, EPN2, MBD1, PPA2, CD9, UBE2M, TRAF3, KLHL2, UFC1, LIN7C, TMEFF1, ADIPOR1, RIC8B, NFIB, RTN4, NRXN3, ADGRL1, DMTN, SLC18A2, RPL24, PHYHIPL, NAP1L5, NKX2-2, CNOT4, TXNIP, BCL9L, UCHL5, COQ5, PPP2R2B, RAD23B, PURB, ATP13A2, CLDN10, SLC39A13, LPGAT1, FUT1, SF1, GIT1, PDIA6, IFITM3, FLRT3, MANEA, CTXN1, ATG2A, MRPL12, POLR1D, PLD3
Column: Table_4.xlsx-R2D2_purple-Unnamed_1
Caption: Click here for additional data file

Genes (97): IGSF1, TSC22D1, CCT3, ZIC1, MRPL9, FGF13, PPP1R14A, PFKP, IRX3, RBM39, SYT5, TRIM2, ENSA, HNRNPA2B1, CD59, IRX2, DNAJB6, TPH2, MEIS1, DIDO1, RAB10, NFIC, CACNG3, SNRK, COQ10B, RPS3, ATP6AP2, TBL1X, CARTPT, GPM6A, PHF14, RBBP7, STMN4, POLR2D, ELAVL2, DMTF1, GAL, RASSF1, SRSF5, SPAG1, FRMD6, TPI1, JKAMP, HNRNPH2, KCNA1, GABRA6, DDIT3, SLC44A1, FUT1, TERF2IP, EPM2AIP1, ELMOD1, FGFR1OP2, TFRC, SMYD4, GBX2, DAD1, CHMP4B, TTC3, IGFBP4, MPV17L, CINP, KRIT1, HELZ, SELENOP, TCEAL3, SLC7A14, NAB1, PIK3R1, TSPYL1, SDF2, RTN1, EIF5, FAAH, CYRIB, RAPGEF6, EDNRB, ATP6V0D1, NRXN3, RTN4, KLF13, DCTN1, ITM2A, FDPS, KDM5D, PDZD11, MCTP1, CXXC4, FN3K, ELOVL6, CALB2, VPS16, GTPBP1, TCEAL8, TRPC3, DDC, CAMKV
Column: Table_4.xlsx-R2D2_turquoise-Unnamed_1
Caption: Click here for additional data file

Genes (136): CNP, MOBP, EPHA3, MARCKSL1, ERF, CBR3, FUT1, UFC1, TLCD3A, POU6F1, INSM1, GSN, RSPO3, ARHGEF18, TCTN3, UCK2, TBL3, CELF2, B4GALNT4, CCDC127, NDUFA10, SLC48A1, RHOU, CIMAP1B, IL20RB, SMAD5, TMEM229B, HACL2, CDK5, PTK2B, ENPP6, PARG, PRSS36, SYNRG, ARX, BBS9, MAL, CERS2, FCGR2A, TMEM98, DHPS, COX6B2, NIT1, LGI3, MED11, CMTM5, SDHC, FDXR, AKTIP, MYCBP, TTYH3, TMEM69, CLDN11, ASIC1, FA2H, PPP1R3C, LIMS2, USP21, FLT1, CD93, ALDH5A1, TFPT, NID1, POLE3, CPT1A, RASGRF1, PUS1, ANO1, NDUFAF3, BACC1, MBOAT2, PNKP, NCSTN, SOCS4, GNPDA1, ATP8A2, SH3BP5L, RYR1, PLXNC1, PDLIM2, GLT8D2, TSPAN31, DGAT2, B4GALT3, TACR3, KIF21A, XKRX, TTC3, GJC2, IBA57, DKK3, SDHB, LPAR4, ACRBP, GRB7, ITGB5, ITGB3BP, LGALS3BP, CSRNP1, SLC22A17, PRPF19, NDUFS2, POFUT1, TRIP10, BCL7B, COPA, LDHD, VANGL2, HSPA1A, ANKRD24, GRIA3, EFHD2, TSPAN14, DSCAM, AAAS, TP53INP2, CDHR3, TMEM114, RBM43, GPR108, GPRC5C, H1-2, ING4, RNPEP, NTRK2, SNX14, GRINA, PPP1R9A, ADAMTS4, GPR17, SLTM, NEDD4, HMGN2, SLC27A6, PPOX, NFKBIL1
Column: Table_1.xlsx-R8B6_DE_GSEA_overlap-Unnamed_1
Caption: Click here for additional data file

Genes (281): ILF2, PEA15, GKAP1, CSNK2A2, OPRL1, NR2F6, PALM, TVP23B, MLLT11, CHAC1, IER3IP1, RTRAF, BEX4, SFXN3, CNN2, ANKRD13C, VANGL2, PDE4A, RGS3, HAPLN4, TADA1, MAPK6, BCLAF1, DDX17, KCNJ9, HDHD2, VPS35L, TRIOBP, USP21, GNG7, HYCC2, HPS3, TRAPPC5, NEK9, FRMD6, SWAP70, B4GALT3, OLFM1, PRKCD, RPA1, NME7, PEX19, MCPH1, PNKP, ACOX2, ACLY, CYP7B1, SFT2D2, COPA, PCGF6, CHRNA4, TXNL4B, CDT1, KMT5B, NGB, EMP2, RANBP1, ARFIP2, BRD2, H2BC9, PDLIM3, BMP1, ARAF, CDC6, CLDN10, PSKH1, ITPKA, AAAS, C19orf47, CEP57L1, CRMP1, WASHC3, PLK3, AP3B2, PALM2AKAP2, MYOM1, NIT1, CALHM5, RWDD3, AK3, ITGA3, ATF5, ADCY7, IFI27, FUT1, JPT1, SLC19A1, MMP14, KCNAB1, RBM4B, LEO1, SMG6, HS3ST1, POC1B, AARS1, DRP2, MED25, MOSPD3, COA4, PRPF38A, LGALS8, BRF2, PFKFB2, ADAMTS4, IMMT, FGF10, FRY, PSMD7, PHF5A, ATMIN, ABTB1, MRPL47, NISCH, TLE2, CCNO, RAB6A, DNAJC18, ZSWIM1, CDK5RAP1, HRH3, WDR77, PDLIM1, TRIM62, PDPN, ANO2, UCK2, SELENOM, CAPN5, SLC7A3, SMTN, ATRX, NPY2R, RUFY3, OAT, ARMC6, TEX264, WEE1, BEX2, GLT8D1, RBM42, FNBP4, TBCD, PIAS4, SNRPB, MFN2, DYNLRB1, VAMP3, SNRPD1, ALDOC, DYNC2LI1, ATF4, NECAB2, CORT, RAB31, MYLK, RPP25, BOK, PAN2, PPOX, LINGO2, C4B, FCGR2A, RASSF5, NHLRC1, MRPS31, CSDC2, KLHL8, LMNA, NCSTN, TMEM14C, ZFP1, LIMS2, TUBB2B, IP6K2, MYRIP, G3BP2, CDKN1A, FHL1, IQSEC3, COPS4, IFNAR2, GPER1, SMC1A, VPS26A, CCNT1, CYP27A1, GAS6, XPO6, SLC35F4, ZNF667, ACOT13, SMN1, BRAT1, RNF6, NOP14, ACOT1, MAGI3, TMEM214, MARCKS, MRPL2, PBX1, SOX21, LPXN, ACOX3, MYO9A, RPL23, GPAT4, H2BC11, ATG9B, FYRD1, PDCD2L, SLC25A44, MAK16, ACKR1, EMILIN2, ATP9A, HIC2, LMAN2, MRPL50, SF1, SYT3, SNRNP35, VAMP4, OVGP1, UBN2, GAB3, TUBB4A, EPHB1, SIRT1, CCDC127, POLD1, RPS19BP1, SOWAHB, STK4, KCNIP3, RBM38, LENG9, KLC2, PDXP, TSEN15, DSN1, ASNS, GJC2, CD2BP2, PRPS1, ACTR1A, PI4KA, SGSM1, DPP4, DTNA, DHRS7B, DAP, GNL3L, TAFA1, IL12A, ARHGAP17, CCPG1, TMUB1, MYO1C, RHBDL3, CYB561, RTCB, TGFBI, CD63, TENT4A, H1-10, VLDLR, SHISA7, SLC22A23, NCKIPSD, SCAF1, NACAD, RPAP3, UBE2D2, WDR11, CTNNBIP1, GTF3C6, CCDC136, MGST3, DPH5, LRPAP1
Column: Table_1.xlsx-R2D2_DE_GSEA_overlap-Unnamed_1
Caption: Click here for additional data file

Genes (115): DDX5, GPM6A, DAZAP1, MDH1, PHF12, TSPYL1, RASL10A, TFRC, DARS1, SPP1, SLC18A2, HNRNPK, ATP13A2, RNF14, GDI1, PITX2, MSL1, CD63, BTF3, IGSF1, RBBP7, THOP1, SUMO1, ACVR2A, PPM1B, NECAP1, RAPGEF4, ITIH3, ARPC3, VSTM2A, RAPGEF5, ELMOD1, STK25, IRX2, SLC10A4, RBM14, CHD4, TSC22D1, SLC15A2, NNAT, HK1, CARTPT, TRH, JOSD2, TPH2, PFN2, CELF1, PDHB, MTCH2, HOXB5, SH3GL2, FAM171A1, DCTN1, MEF2C, PHACTR1, FUT1, ATP6AP2, BBS9, MOBP, GLRA2, SLC27A1, INSIG1, ENSA, IRX3, IVNS1ABP, RSL24D1, PLA2G7, ITM2A, SF1, KCNB1, WDR6, ATP6V1G2, AVP, SRP54, IDH3G, SNAP91, CA2, TCEAL3, NCS1, PCSK1N, SYT11, GPX3, AGT, SRSF5, VMP1, TAC1, VPS41, HOXA5, CNP, LAPTM4A, MAT2B, NDUFS2, FGF12, TMED4, NDN, NFIC, HSPA8, DLK1, ETNPPL, GAL, CNIH3, EIF4G2, RASGRP1, COQ5, PTPA, KCNIP4, VXN, MAP2, ATP2B1, DDC, MED10, VAT1, MYL6, IFIT2, IL33
Column: Table_3.xlsx-R8B6_blue-Unnamed_1
Caption: Click here for additional data file

Genes (206): HSPA4L, ZKSCAN3, CDH22, HELZ, TSN, ACTB, CNNM1, EN2, IP6K2, FAIM, MARK2, CNOT4, MRPS15, EGR4, TMEM47, USP14, MAPRE3, TPI1, KLHL2, BICD2, ATXN1, UPF1, SCYL1, UBXN6, RASGEF1C, ARL6IP5, PALM, TRPC3, SNX21, NPTX2, BORCS7, GABRA6, KALRN, CD9, PCDHB14, BCL9L, DGKK, HNRNPA2B1, IL22RA1, PIK3R4, TMCO1, MDH1, EDNRB, COPA, SHH, ADORA1, TTLL1, OSBPL8, XPR1, NUDCD2, CHD5, PPP2R2B, PAM16, PTPN1, TERF2IP, EIF4EBP2, NTRK3, POU2F1, GNAI2, MARCKSL1, SPTBN1, SLITRK4, PPFIA3, ARHGAP32, GTF3C1, PLPP6, OTX2, TSPAN12, CSNK1E, VBP1, MBP, ZIC1, SOSTDC1, NIPSNAP1, C19orf53, CACNG7, ANXA11, CYP46A1, DNAJB6, NAP1L5, SLC5A7, ARPC5, TTYH2, NR1D2, MAP1LC3A, KLC2, FUNDC1, ZMYND8, MT3, CHMP5, ZC3H6, ATP1B2, EIF3C, GNG2, SCRIB, DCN, GDF10, B3GAT1, DCUN1D4, NELL2, FAM76A, GABRG2, TSG101, H1-10, PRRT1, AP2A1, USP10, AQP4, GBF1, HHATL, FUT1, POLR1F, NKX2-2, MEIS1, PIK3CA, HUWE1, PLD3, PCDHB15, TSPAN2, SUSD4, GNAZ, MANEA, RPGR, STK25, ATP2A3, UCHL5, KCNK3, FRMD6, LPGAT1, TFAP2B, TPM1, DDHD1, PDLIM2, ATP6V0A1, DYNLL2, SPC24, INPP5A, GABRD, MAPK8IP1, RTN4RL1, DEK, CZIB, SUMO3, KCNG4, SYNDIG1L, NFIB, KCNH3, FOSB, DLD, PTPN22, STK40, SPARCL1, PPP3CA, DUSP8, GPM6B, TNRC6A, PFKP, ST18, NFIC, GLTP, PCDHB16, EID1, DUSP1, RASGRP1, NRXN3, SELENOP, UBN2, CORO2B, KL, PGLS, RIDA, CRABP1, CHRD, SSBP3, PDE1A, BMP1, APOD, MEF2C, DTX1, PURB, MMP24, CYCS, SDF2, PSMD6, NRXN1, TMEM176A, AGRN, ABR, SH3BGRL, WNK2, SEL1L3, VTI1B, ATPAF2, FOS, PSMB7, NCSTN, TCF7L2, TSC22D4, PGM2L1, EPN2, DHCR7, EIF4G2, C1orf198, PATJ, NXPH4, ECRG4
Column: Table_3.xlsx-R8B6_brown-Unnamed_1
Caption: Click here for additional data file

Genes (115): LRP1, TSPYL1, TSPYL4, NLGN1, ATP5MK, CDC42SE2, NEUROD1, HSP90AA1, ARC, PCNA, RPL22L1, KCNAB3, PTPRA, CLTA, GLRB, PRPF19, SUCLG1, ABCC10, LAPTM4B, GOLGA7, NONO, KCTD3, YWHAE, LHX1, GPRC5B, COX7B, CHKA, PSMC6, TFRC, P2RY12, LIN7C, FIG4, NDUFB4, IFNGR2, RAD21, ANP32A, SNX3, SERINC5, SPON1, NECAB1, SLC25A4, CTSS, NTRK2, PSMD11, PFDN2, SLC30A4, FUT1, ELAVL4, ATP5F1E, LRRC4C, HNRNPA2B1, PICALM, SLC12A5, EPHX4, SELENOP, THRSP, HSPA5, MOBP, FABP7, PHYHIPL, SDHC, TRPT1, KLHDC3, ACTA2, TPPP3, RRAGA, PAFAH1B1, GABARAPL2, YWHAZ, ISLR2, SUCLA2, LYPLA1, TOP2B, FOXG1, UBAC1, MRPL18, MED25, VPS4B, CCT5, SASH1, KTN1, EOMES, RALGAPA1, TRIM2, OPALIN, PSMD6, BRSK2, PRF1, CACYBP, JAK1, MAP2K1, CDK14, PSMD8, MOG, RHBDL2, MAL, KLC1, SSB, SPCS2, OVOL2, SLC44A1, TMEFF1, MXI1, PDE1A, BEX1, TSPAN3, PPP3CA, GLUL, NUDT3, TAF9, ID2, CALR, SRI, SOX2, SPRR2A
Column: Table_3.xlsx-R8B6_green-Unnamed_1
Caption: Click here for additional data file

Genes (48): TMEM50A, B4GALT3, SLC47A1, ZDHHC13, FCGR2A, SGK1, PSMB5, ROMO1, RMND5B, ADAMTS4, PPP1R1B, OXT, FCER1G, GNG4, GBX2, SCD, CDHR1, SRM, HDC, DLX1, IGSF3, VANGL2, PCP2, CLIC6, UFC1, MOBP, PER2, ENPP6, ERF, NOS1AP, PPOX, NPAS4, SLC22A17, H1-2, SP7, GPR17, SRR, ATP6V1G1, KCNA2, FUT1, PMCH, SNCG, MAPT, PLPP3, MT2A, EGR2, ZBTB18, SPARC
Column: Table_3.xlsx-R8B6_grey-Unnamed_1
Caption: Click here for additional data file

Paper: PMC5206817
